Paper: PMC11989419
Gene lists read by software from the paper's tables and supplementary files (Rummagene). Names were converted to human gene symbols, whatever the organism studied; row order is not kept.

Column: ijms-26-03258.nxml-Table_1-Analyte
Genes (5): IL10, IL6, GFAP, NEFL, IL17A
